Paper: PMC5906131 (part 1 of 2)
Gene lists read by software from the paper's tables and supplementary files (Rummagene). Names were converted to human gene symbols, whatever the organism studied; row order is not kept.

Column: mmc12.xlsx-BLCA-Effector
Caption: with lncRNAexp to lncRNAexp’s correlations with all expressed genes. Full results are provided in **Table S11**  Table S11. lncRNA-TF/RBP Interactions with Evidence for Indirect Regulation, Related to Figure 3
Genes (231): AGGF1 AKAP8L ARNT ATF1 ATF2 ATF4 ATF6 BACH1 BATF BHLHE40 BHLHE41 BMAL1 BRCA1 BUD13 CEBPB CEBPD CEBPZ CLOCK CPSF6 CREB1 CREB3 CREB5 CSTF2T CTCF DDX24 DDX3X DDX55 DDX6 E2F1 E2F2 E2F3 E2F4 E2F6 E2F7 E4F1 EBF1 EFTUD2 EGR1 EGR2 EGR3 EHF EIF3D EIF4G2 ELF1 ELF3 ELF5 ELK1 ELK3 ELK4 EOMES EP300 ERG ESRRA ESRRG ETS1 ETV2 ETV3 ETV5 ETV6 FAM120A FLI1 FMR1 FOSL1 FOSL2 FOXA1 FOXM1 FOXO3 FOXP2 FXR1 GABPA GABPB1 GATA2 GATA3 GLI2 GLIS2 GLIS3 GRWD1 GTF2F1 HES1 HIC1 HIF1A HINFP HLTF HNRNPA1 HNRNPC HNRNPK HNRNPM HNRNPU IGF2BP1 IGF2BP2 IGF2BP3 IKZF1 ILF3 IRF1 IRF3 IRF4 IRF8 JUN JUND KHDRBS1 KHSRP KLF13 KLF15 KLF16 KLF5 LARP4 LSM11 MAFB MAFK MAX MAZ MBD2 MEF2A METAP2 MTF1 MXI1 MYBL1 MYBL2 MYC MZF1 NFATC1 NFE2 NFIC NFIX NFKB1 NFYA NFYB NKRF NR2C2 NR2F2 NR2F6 NR3C1 NRF1 PATZ1 PAX5 PBX3 PCBP2 POU2F2 PPARG PPIG PPIL4 PRDM1 PRPF8 PUM2 QKI RARG RBFOX2 RBM15 REL REST RFX3 RFX5 RFXANK RORA RREB1 RUNX2 RUNX3 RXRA SAFB2 SLTM SMAD1 SMAD3 SMARCC1 SMNDC1 SND1 SOX8 SOX9 SP1 SP2 SP3 SP4 SPDEF SPI1 SREBF2 SRF SRSF1 SRSF7 STAT1 STAT3 STAT5A TAL1 TARDBP TBP TBX1 TBX21 TCF12 TCF3 TCF4 TCF7L2 TEAD1 TEAD3 TEAD4 TFAP2A TFAP2B TFAP2C TFAP4 TFCP2 TFDP1 TFE3 TFEB THAP1 THRB TIA1 TRA2A U2AF1 U2AF2 UBTF UCHL5 UPF1 USF1 USF2 WT1 XRN2 YBX3 YY1 YY2 ZBTB14 ZBTB33 ZBTB6 ZBTB7A ZBTB7B ZBTB7C ZEB1 ZFX ZNF143 ZNF148 ZNF263 ZNF281 ZNF423 ZNF524 ZNF622

Column: mmc12.xlsx-BRCA-Effector
Genes (373): AGGF1 AKAP8L AR ARID3A ARID5B ARNT ARNT2 ATF1 ATF2 ATF3 ATF4 ATF6 ATF7 BACH1 BATF BCCIP BHLHE40 BHLHE41 BMAL1 BMAL2 BRCA1 BUD13 CEBPB CEBPD CEBPG CEBPZ CENPB CLOCK CPSF6 CREB1 CREB3 CREB3L1 CREB5 CREM CSTF2T CTCF CUX1 DDX24 DDX3X DDX55 DDX6 DKC1 DROSHA E2F1 E2F2 E2F3 E2F4 E2F5 E2F6 E2F7 E2F8 E4F1 EBF1 EFTUD2 EGR1 EGR2 EGR3 EGR4 EHF EIF3D EIF4G2 ELF1 ELF2 ELF3 ELF4 ELF5 ELK1 ELK3 ELK4 EN1 ENO1 EOMES EP300 EPAS1 ERF ERG ESR1 ESRRA ESRRG ETS1 ETS2 ETV1 ETV2 ETV3 ETV4 ETV5 ETV6 EWSR1 FAM120A FASTKD4 FLI1 FMR1 FOS FOSL1 FOSL2 FOXA1 FOXC1 FOXC2 FOXF2 FOXM1 FOXN1 FOXO1 FOXO3 FOXO4 FOXP2 FXR1 FXR2 GABPA GABPB1 GABPB2 GATA1 GATA2 GATA3 GCM1 GFI1 GLI1 GLI2 GLI3 GLIS1 GLIS2 GLIS3 GMEB2 GRHL1 GRSF1 GRWD1 GTF2F1 HES1 HEY2 HIC1 HIF1A HINFP HIVEP2 HLTF HNF4G HNRNPA1 HNRNPC HNRNPK HNRNPM HNRNPU HNRNPUL1 HOXA10 HOXA13 HOXA5 HSF1 ID4 IGF2BP1 IGF2BP2 IGF2BP3 IKZF1 ILF3 INSM1 IRF1 IRF2 IRF3 IRF4 IRF5 IRF7 IRF8 JUN JUNB JUND KHDRBS1 KHSRP KLF13 KLF14 KLF15 KLF16 KLF3 KLF4 KLF5 LARP4 LEF1 LSM11 MAFB MAFF MAFK MAX MAZ MBD2 MEF2A MEF2C MEF2D MEIS2 METAP2 MITF MLXIPL MSX1 MTF1 MTPAP MXI1 MYB MYBL1 MYBL2 MYC MZF1 NANOG NCBP2 NFAT5 NFATC1 NFIB NFIC NFIL3 NFIX NFKB1 NFKB2 NFYA NFYB NFYC NHLH1 NHLH2 NKRF NOL12 NONO NR1H2 NR2C2 NR2F1 NR2F2 NR2F6 NR3C1 NR4A2 NRF1 OTX1 PATZ1 PAX2 PAX5 PAX6 PBX3 PCBP2 PLAG1 PLAGL1 POU2F2 POU3F1 POU5F1 PPARA PPARG PPIG PPIL4 PRDM1 PRPF8 PTBP1 PUM2 PURA QKI RARA RARG RBFOX2 RBM15 RBM22 REL RELA RELB REST RFX1 RFX2 RFX3 RFX5 RFXANK RFXAP RO60 RORA RPS5 RREB1 RUNX2 RUNX3 RXRA RXRG SAFB2 SF3A3 SF3B4 SIX5 SLTM SMAD1 SMAD3 SMAD4 SMAD5 SMAD9 SMARCC1 SMARCC2 SMNDC1 SND1 SOX10 SOX17 SOX18 SOX7 SOX8 SOX9 SP1 SP2 SP3 SP4 SPDEF SPI1 SPIB SREBF1 SRF SRSF1 SRSF7 SRSF9 STAT1 STAT2 STAT3 STAT5A STAT5B TAF15 TAL1 TARDBP TBP TBX21 TCF12 TCF3 TCF4 TCF7 TCF7L1 TCF7L2 TEAD1 TEAD3 TEAD4 TFAP2A TFAP2B TFAP2C TFAP2E TFAP4 TFCP2 TFDP1 TFE3 TFEB THAP1 THRB TIA1 TLX1 TNRC6A TP53 TP63 TRA2A U2AF1 U2AF2 UBTF UCHL5 UPF1 USF1 USF2 VDR WT1 XBP1 XRCC6 XRN2 YBX1 YBX3 YY1 YY2 ZBTB14 ZBTB18 ZBTB33 ZBTB4 ZBTB6 ZBTB7A ZBTB7B ZBTB7C ZEB1 ZFX ZIC1 ZIC4 ZNF143 ZNF148 ZNF263 ZNF281 ZNF350 ZNF384 ZNF423 ZNF524 ZNF622 ZNF740 ZRANB2

Column: mmc12.xlsx-CESC-Effector
Genes (172): AGGF1 AKAP8L ARNT ATF1 ATF2 ATF4 ATF6 BACH1 BATF BHLHE40 BMAL1 BRCA1 CEBPB CEBPD CPSF6 CREB1 CREB3 CREB3L1 CREB5 CSTF2T CTCF DDX3X DDX6 E2F1 E2F2 E2F3 E2F4 E2F5 E2F6 E2F7 E4F1 EBF1 EFTUD2 EGR2 EHF EIF3D EIF4G2 ELF1 ELK1 ELK3 ELK4 EP300 ESRRA ETS1 ETV3 FAM120A FLI1 FMR1 FOSL1 FOSL2 FOXA1 FOXA2 FOXM1 FOXN1 FOXP2 GABPA GABPB1 GABPB2 GLIS3 GRWD1 GTF2F1 HIC1 HIF1A HLTF HNF4A HNF4G HNRNPA1 HNRNPC HNRNPK HNRNPM IGF2BP1 ILF3 IRF1 IRF3 IRF4 IRF7 JUND KHSRP KLF16 KLF5 LARP4 MAFB MAX MAZ MBD2 MEF2A MTF1 MTPAP MXI1 MYBL2 MYC NFIC NFKB1 NFYA NR2C2 NR2F1 NR2F2 NR3C1 NRF1 PATZ1 PAX5 PBX3 POU2F2 PPIG PPIL4 PRPF8 PUM2 QKI RARG RBFOX2 RBM22 REL REST RFX3 RFX5 RFXANK RORA RREB1 RXRA SIX5 SLTM SMAD3 SMARCC1 SMNDC1 SND1 SP1 SP2 SP3 SP4 SPDEF SPI1 SREBF2 SRSF1 SRSF9 STAT1 STAT3 STAT5A TBP TCF12 TCF3 TCF7L2 TEAD1 TEAD4 TFAP2A TFAP2C TFCP2 THAP1 TIA1 U2AF1 U2AF2 UBTF UCHL5 USF1 USF2 XBP1 XRN2 YBX3 YY1 YY2 ZBTB14 ZBTB33 ZBTB7A ZBTB7B ZEB1 ZFX ZNF143 ZNF148 ZNF263 ZNF281 ZNF423 ZNF524 ZNF622

Column: mmc12.xlsx-HNSC-Effector
Genes (331): AGGF1 AKAP8L AR ARID3A ARNT ARNT2 ATF1 ATF2 ATF4 ATF6 ATF7 BACH1 BATF BCCIP BHLHE40 BHLHE41 BMAL1 BRCA1 BUD13 CEBPB CEBPD CEBPZ CLOCK CPSF6 CREB1 CREB3 CREB3L1 CREB5 CSTF2T CTCF CUX1 DDX24 DDX3X DDX55 DDX6 DROSHA E2F1 E2F2 E2F3 E2F4 E2F5 E2F6 E2F7 E2F8 E4F1 EBF1 EFTUD2 EGR1 EGR2 EGR3 EHF EIF3D EIF4G2 ELF1 ELF2 ELF3 ELF4 ELK1 ELK3 ELK4 ENO1 EOMES EP300 ERG ESR1 ESRRA ESRRG ETS1 ETS2 ETV1 ETV2 ETV3 ETV4 ETV5 ETV6 FAM120A FASTKD4 FLI1 FMR1 FOS FOSL1 FOSL2 FOXA1 FOXA2 FOXC2 FOXI1 FOXJ2 FOXM1 FOXN1 FOXO1 FOXO3 FOXO4 FOXP2 FXR1 GABPA GABPB1 GABPB2 GATA1 GATA2 GATA3 GLI2 GLI3 GLIS1 GLIS2 GLIS3 GRSF1 GRWD1 GTF2A1 GTF2F1 HES1 HESX1 HIC1 HIF1A HINFP HIVEP2 HLF HLTF HNF4G HNRNPA1 HNRNPC HNRNPK HNRNPM HNRNPU HNRNPUL1 HSF1 IGF2BP1 IGF2BP2 IGF2BP3 IKZF1 ILF3 INSM1 IRF1 IRF2 IRF3 IRF4 IRF5 IRF7 IRF8 JUN JUND KHDRBS1 KHSRP KLF13 KLF14 KLF15 KLF16 KLF4 KLF5 LARP4 LEF1 LSM11 MAFB MAFK MAX MAZ MBD2 MEF2A MEF2C METAP2 MITF MLXIPL MTF1 MTPAP MXI1 MYB MYBL1 MYBL2 MYC MYOD1 MYOG MZF1 NCBP2 NFATC1 NFE2 NFE2L2 NFIC NFIX NFKB1 NFYA NFYB NFYC NKRF NONO NR2C2 NR2F1 NR2F2 NR2F6 NR3C1 NR3C2 NR4A2 NRF1 OTX1 PATZ1 PAX5 PAX6 PBX3 PCBP2 PLAG1 PLAGL1 POU2F2 POU3F1 PPARA PPARG PPIG PPIL4 PRDM1 PRPF8 PTBP1 PUM2 PURA QKI RARA RARG RBFOX2 RBM15 RBM22 REL RELB REST RFX1 RFX2 RFX3 RFX5 RFXANK RFXAP RO60 RORA RPS5 RREB1 RUNX2 RUNX3 RXRA RXRB RXRG SAFB2 SF3A3 SF3B4 SIX5 SLTM SMAD1 SMAD2 SMAD3 SMAD4 SMAD5 SMAD9 SMARCC1 SMARCC2 SMNDC1 SND1 SOX10 SOX15 SOX2 SOX21 SOX4 SOX8 SP1 SP2 SP3 SP4 SPI1 SPIB SREBF1 SREBF2 SRSF1 SRSF7 SRSF9 STAT1 STAT2 STAT3 STAT5A STAT5B TAF15 TAL1 TARDBP TBP TBX1 TBX21 TCF12 TCF3 TCF4 TCF7L2 TEAD1 TEAD4 TFAP2A TFAP2B TFAP2C TFAP4 TFCP2 TFDP1 TFE3 TFEB THAP1 TIA1 TNRC6A TP53 TP63 TRA2A U2AF1 U2AF2 UBTF UCHL5 UPF1 USF1 USF2 VDR WT1 XBP1 XRCC6 XRN2 YBX1 YBX3 YY1 YY2 ZBTB14 ZBTB18 ZBTB33 ZBTB6 ZBTB7A ZBTB7B ZBTB7C ZEB1 ZFX ZNF143 ZNF148 ZNF263 ZNF281 ZNF384 ZNF423 ZNF524 ZNF622 ZNF740

Column: mmc12.xlsx-KIRC-Effector
Genes (364): AGGF1 AKAP8L AR ARID3A ARNT ARNT2 ATF1 ATF2 ATF3 ATF4 ATF6 ATF7 BACH1 BATF BCCIP BHLHE40 BHLHE41 BRCA1 BUD13 CEBPB CEBPD CEBPZ CENPB CLOCK CPSF6 CREB1 CREB3 CREB3L1 CREB5 CSTF2T CTCF CUX1 DDX24 DDX3X DDX55 DDX6 DKC1 DROSHA E2F1 E2F2 E2F3 E2F4 E2F5 E2F6 E2F7 E4F1 EBF1 EFTUD2 EGR1 EGR2 EGR3 EHF EIF3D EIF4G2 ELF1 ELF3 ELF4 ELK1 ELK3 ELK4 EN1 EN2 EOMES EP300 EPAS1 ERF ERG ESR1 ESRRA ESRRG ETS1 ETS2 ETV1 ETV2 ETV3 ETV4 ETV5 ETV6 EWSR1 FAM120A FASTKD2 FASTKD4 FLI1 FMR1 FOS FOSL1 FOSL2 FOXA1 FOXA2 FOXC2 FOXI1 FOXJ2 FOXM1 FOXO1 FOXO3 FOXO4 FOXP2 FXR1 FXR2 GABPA GABPB1 GABPB2 GATA1 GATA2 GATA3 GFI1 GLI1 GLI2 GLI3 GLIS1 GLIS2 GLIS3 GMEB2 GRSF1 GRWD1 GTF2A1 GTF2A2 GTF2F1 HES1 HESX1 HEY2 HIC1 HIF1A HINFP HIVEP2 HLF HLTF HNF4A HNF4G HNRNPA1 HNRNPC HNRNPK HNRNPM HNRNPU HNRNPUL1 HOXA13 HSF1 IGF2BP1 IGF2BP2 IGF2BP3 IKZF1 ILF3 IRF1 IRF2 IRF3 IRF4 IRF5 IRF7 IRF8 IRF9 JDP2 JUN JUNB JUND KHDRBS1 KHSRP KLF13 KLF16 KLF3 KLF4 KLF5 LARP4 LBX2 LEF1 LSM11 MAFB MAFF MAFK MAX MAZ MBD2 MEF2A MEF2C MEF2D METAP2 MITF MLX MLXIPL MNT MTF1 MTPAP MXD3 MXI1 MYB MYBL1 MYBL2 MYC MZF1 NANOG NCBP2 NFAT5 NFATC1 NFIA NFIC NFIX NFKB1 NFKB2 NFYA NFYB NFYC NHLH1 NKRF NOL12 NONO NR1H2 NR1H4 NR2C2 NR2F1 NR2F2 NR2F6 NR3C1 NR3C2 NRF1 PATZ1 PAX2 PAX5 PAX6 PAX8 PBX3 PCBP2 PLAG1 PLAGL1 POU2F1 POU2F2 POU3F1 POU3F3 PPARA PPARG PPIG PPIL4 PRDM1 PRDM4 PRPF8 PTBP1 PUM2 PURA QKI RARA RARG RBFOX2 RBM15 RBM22 RBPJ REL RELA RELB REST RFX1 RFX2 RFX3 RFX5 RFXANK RFXAP RO60 RORA RPS5 RREB1 RUNX2 RUNX3 RXRA RXRB SAFB2 SF3A3 SF3B4 SIX5 SLTM SMAD1 SMAD2 SMAD3 SMAD4 SMAD5 SMAD9 SMARCC1 SMNDC1 SND1 SOX2 SOX8 SOX9 SP1 SP2 SP3 SP4 SPDEF SPI1 SPIB SREBF1 SREBF2 SRF SRSF1 SRSF7 SRSF9 STAT1 STAT2 STAT3 STAT4 STAT5A STAT5B TAF15 TAL1 TARDBP TBP TBX21 TCF12 TCF3 TCF4 TCF7L2 TEAD1 TEAD3 TEAD4 TFAP2A TFAP2B TFAP2C TFAP2E TFAP4 TFCP2 TFDP1 TFE3 TFEB TFEC TGIF1 THAP1 THRA THRB TIA1 TNRC6A TP53 TP73 TRA2A U2AF1 U2AF2 UBTF UCHL5 UPF1 USF1 USF2 WT1 XBP1 XRCC6 XRN2 YBX1 YBX3 YY1 YY2 ZBTB14 ZBTB33 ZBTB4 ZBTB6 ZBTB7A ZBTB7B ZBTB7C ZEB1 ZFX ZIC2 ZNF143 ZNF148 ZNF263 ZNF281 ZNF282 ZNF350 ZNF384 ZNF423 ZNF524 ZNF622 ZNF740

Column: mmc12.xlsx-KIRP-Effector
Genes (264): AGGF1 AKAP8L AR ARID3A ARNT ARNT2 ATF1 ATF2 ATF3 ATF4 ATF6 BACH1 BATF BHLHE40 BRCA1 BUD13 CEBPB CEBPD CEBPZ CLOCK CPSF6 CREB1 CREB3 CREB3L1 CREB5 CSTF2T CTCF CUX1 DDX24 DDX3X DDX55 DDX6 DROSHA E2F1 E2F2 E2F3 E2F4 E2F5 E2F6 E2F7 E4F1 EBF1 EFTUD2 EGR1 EGR2 EGR3 EHF EIF3D EIF4G2 ELF1 ELF3 ELF4 ELK1 ELK3 ELK4 EP300 ERG ESRRA ESRRG ETS1 ETV2 ETV3 ETV5 ETV6 FAM120A FASTKD4 FLI1 FMR1 FOS FOSL1 FOSL2 FOXA1 FOXA2 FOXC1 FOXC2 FOXM1 FOXO1 FOXO3 FOXP2 FXR1 GABPA GABPB1 GABPB2 GATA1 GATA2 GATA3 GCM1 GLI2 GLIS3 GMEB2 GRWD1 GTF2F1 HES1 HESX1 HIC1 HIF1A HINFP HIVEP2 HLTF HNF4A HNF4G HNRNPA1 HNRNPC HNRNPK HNRNPU HSF1 IGF2BP1 IGF2BP2 IGF2BP3 ILF3 IRF1 IRF3 IRF4 IRF7 JUND KHDRBS1 KHSRP KLF13 KLF16 KLF4 KLF5 LARP4 LBX2 LSM11 MAFK MAX MAZ MBD2 MEF2A METAP2 MITF MLXIPL MTF1 MTPAP MXI1 MYBL2 MYC MZF1 NANOG NCBP2 NFATC1 NFE2 NFIC NFKB1 NFKB2 NFYA NFYB NFYC NKRF NONO NR1H2 NR2C2 NR2F1 NR2F2 NR2F6 NR3C1 NRF1 PATZ1 PAX2 PAX5 PAX8 PBX3 PCBP2 PLAG1 POU2F2 PPARA PPIG PPIL4 PRPF8 PTBP1 PUM2 PURA QKI RARA RARG RBFOX2 RBM15 RBM22 REL RELA REST RFX2 RFX3 RFX5 RFXANK RO60 RORA RPS5 RREB1 RUNX2 RUNX3 RXRA RXRB SAFB2 SF3B4 SIX5 SLTM SMAD1 SMAD2 SMARCC1 SMNDC1 SND1 SOX18 SOX9 SP1 SP2 SP3 SP4 SPDEF SPI1 SREBF1 SREBF2 SRF SRSF1 SRSF7 SRSF9 STAT1 STAT3 STAT5A TARDBP TBP TCF12 TCF3 TCF4 TCF7L2 TEAD1 TEAD4 TFAP2A TFAP2C TFAP4 TFCP2 TFDP1 TFE3 TFEB THAP1 THRB TIA1 TRA2A U2AF1 U2AF2 UBTF UCHL5 UPF1 USF1 USF2 XBP1 XRN2 YBX3 YY1 YY2 ZBTB14 ZBTB33 ZBTB6 ZBTB7A ZBTB7B ZEB1 ZFX ZNF143 ZNF148 ZNF263 ZNF281 ZNF384 ZNF524 ZNF622

Column: mmc12.xlsx-LGG-Effector
Genes (417): AGGF1 AKAP8L AR ARID3A ARNT ARNT2 ATF1 ATF2 ATF3 ATF4 ATF6 ATF7 BACH1 BATF BCCIP BHLHE40 BHLHE41 BMAL1 BPTF BRCA1 BUD13 CEBPA CEBPB CEBPD CEBPG CEBPZ CENPB CLOCK CPSF6 CREB1 CREB3 CREB3L1 CREB5 CREM CSTF2T CTCF CUX1 CUX2 DDX24 DDX3X DDX55 DDX6 DKC1 DLX3 DROSHA E2F1 E2F2 E2F3 E2F4 E2F5 E2F6 E2F7 E2F8 E4F1 EBF1 EFTUD2 EGR1 EGR2 EGR3 EGR4 EHF EIF3D EIF4G2 ELF1 ELF3 ELF4 ELF5 ELK1 ELK3 ELK4 EN1 EN2 ENO1 EOMES EP300 ERF ERG ESR1 ESRRA ESRRG ETS1 ETS2 ETV1 ETV2 ETV3 ETV4 ETV5 ETV6 ETV7 EWSR1 FAM120A FASTKD4 FEV FLI1 FMR1 FOS FOSL1 FOSL2 FOXA1 FOXC1 FOXJ2 FOXJ3 FOXM1 FOXO1 FOXO3 FOXO4 FOXP2 FXR1 FXR2 GABPA GABPB1 GABPB2 GATA1 GATA2 GATA3 GCM1 GFI1 GLI1 GLI2 GLI3 GLIS1 GLIS2 GLIS3 GMEB2 GRSF1 GRWD1 GTF2A1 GTF2A2 GTF2F1 HES1 HES6 HESX1 HEY1 HEY2 HIC1 HIF1A HINFP HIVEP2 HLF HLTF HMX1 HNF4A HNF4G HNRNPA1 HNRNPC HNRNPK HNRNPM HNRNPU HNRNPUL1 HOXA10 HOXA13 HOXA5 HSF1 HSF2 ID4 IGF2BP2 IGF2BP3 IKZF1 ILF3 INSM1 IRF1 IRF2 IRF3 IRF4 IRF5 IRF7 IRF8 IRF9 JDP2 JUN JUNB JUND KHDRBS1 KHSRP KLF13 KLF16 KLF3 KLF4 KLF5 KLF8 LARP4 LHX2 LHX6 LIN28B LSM11 MAFB MAFF MAFK MAX MAZ MBD2 MEF2A MEF2C MEF2D MEIS2 METAP2 MITF MLXIPL MNT MSX1 MTF1 MTPAP MXI1 MYB MYBL1 MYBL2 MYC MYOD1 MYOG MZF1 NANOG NCBP2 NEUROD1 NFAT5 NFATC1 NFATC3 NFE2 NFE2L2 NFIA NFIB NFIC NFIX NFKB1 NFKB2 NFYA NFYB NFYC NHLH1 NHLH2 NKRF NOL12 NONO NR0B1 NR1H2 NR2C2 NR2F1 NR2F2 NR2F6 NR3C1 NR3C2 NR4A2 NRF1 OLIG1 OLIG2 OTX1 PATZ1 PAX2 PAX5 PAX6 PAX7 PBX3 PCBP2 PLAG1 PLAGL1 POU2F2 POU3F1 POU3F2 POU3F3 POU6F2 PPARA PPARG PPIG PPIL4 PRDM1 PRPF8 PTBP1 PUM2 PURA QKI RARA RARG RBFOX2 RBM15 RBM22 RBPJ REL RELA RELB REST RFX1 RFX2 RFX3 RFX4 RFX5 RFXANK RFXAP RO60 RORA RPS5 RREB1 RUNX2 RUNX3 RXRA RXRB RXRG SAFB2 SCRT1 SF3A3 SF3B4 SIX5 SLTM SMAD1 SMAD2 SMAD3 SMAD4 SMAD5 SMAD7 SMAD9 SMARCC1 SMARCC2 SMNDC1 SND1 SOX10 SOX18 SOX2 SOX21 SOX4 SOX8 SOX9 SP1 SP2 SP3 SP4 SP8 SPDEF SPI1 SPIB SREBF1 SREBF2 SRF SRSF1 SRSF7 SRSF9 STAT1 STAT2 STAT3 STAT4 STAT5A STAT5B STAT6 TAF15 TAL1 TARDBP TBP TBX1 TBX21 TCF12 TCF3 TCF4 TCF7 TCF7L2 TEAD1 TEAD3 TEAD4 TEF TFAP2A TFAP2C TFAP2E TFAP4 TFCP2 TFDP1 TFE3 TFEB TFEC TGIF1 THAP1 THRA THRB TIA1 TLX1 TNRC6A TP53 TP63 TRA2A TWIST1 U2AF1 U2AF2 UBTF UCHL5 UPF1 USF1 USF2 VDR WT1 XBP1 XRCC6 XRN2 YBX1 YBX3 YY1 YY2 ZBTB14 ZBTB18 ZBTB33 ZBTB4 ZBTB6 ZBTB7A ZBTB7B ZBTB7C ZEB1 ZFX ZIC2 ZIC3 ZKSCAN3 ZNF143 ZNF148 ZNF263 ZNF281 ZNF282 ZNF350 ZNF384 ZNF423 ZNF524 ZNF589 ZNF622 ZNF740 ZRANB2

Column: mmc12.xlsx-LIHC-Effector
Genes (223): AGGF1 AKAP8L AR ARID3A ARNT ARNT2 ATF1 ATF2 ATF4 ATF6 BACH1 BATF BHLHE40 BHLHE41 BMAL1 BRCA1 BUD13 CEBPB CEBPD CLOCK CPSF6 CREB1 CREB3 CREB3L1 CREB5 CSTF2T CTCF DDX3X DDX55 DDX6 DROSHA E2F1 E2F2 E2F3 E2F4 E2F5 E2F6 E2F7 E4F1 EBF1 EFTUD2 EGR1 EGR2 EGR3 EHF EIF3D EIF4G2 ELF1 ELF4 ELK1 ELK3 ELK4 EP300 ERG ESR1 ESRRA ETS1 ETV2 ETV3 ETV4 ETV5 ETV6 FAM120A FLI1 FMR1 FOS FOSL2 FOXA1 FOXA2 FOXC2 FOXM1 FOXO1 FOXP2 FXR1 GABPA GABPB1 GATA3 GLI1 GLI2 GLI3 GLIS2 GLIS3 GMEB2 GRWD1 GTF2F1 HIC1 HIF1A HINFP HIVEP2 HLTF HNF4A HNF4G HNRNPA1 HNRNPC HNRNPK HNRNPM HNRNPU HSF1 IGF2BP1 IGF2BP2 IGF2BP3 IKZF1 ILF3 IRF1 IRF3 IRF4 JUND KHDRBS1 KHSRP KLF15 KLF16 KLF5 LARP4 LSM11 MAX MAZ MEF2A MLXIPL MTF1 MTPAP MXI1 MYBL1 MYBL2 MYC NCBP2 NFATC1 NFIC NFIX NFKB1 NFYA NFYB NONO NR2C2 NR2F2 NR2F6 NR3C1 NRF1 PAX5 PBX3 PLAGL1 POU2F2 PPARA PPIG PPIL4 PRPF8 PTBP1 PUM2 QKI RARG RBFOX2 RBM15 RBM22 REL REST RFX2 RFX3 RFX5 RFXANK RORA RREB1 RUNX2 RUNX3 RXRA SF3A3 SF3B4 SIX5 SLTM SMARCC1 SMNDC1 SOX9 SP1 SP2 SP3 SP4 SPI1 SRF SRSF1 SRSF7 SRSF9 STAT1 STAT3 STAT5A TAL1 TARDBP TBP TCF12 TCF3 TCF4 TCF7L2 TEAD1 TEAD4 TFAP2A TFAP2C TFCP2 TFDP1 THAP1 THRB TIA1 TRA2A U2AF1 U2AF2 UBTF UCHL5 USF1 USF2 XRCC6 XRN2 YBX3 YY1 YY2 ZBTB14 ZBTB33 ZBTB6 ZBTB7A ZEB1 ZFX ZNF143 ZNF148 ZNF281 ZNF384 ZNF423 ZNF524 ZNF622

Column: mmc12.xlsx-LUAD-Effector
Genes (307): AGGF1 AKAP8L AR ARID3A ARNT ARNT2 ATF1 ATF2 ATF4 ATF6 BACH1 BATF BCCIP BHLHE40 BHLHE41 BRCA1 BUD13 CEBPB CEBPD CEBPZ CPSF6 CREB1 CREB3 CREB3L1 CREB5 CSTF2T CTCF CUX1 DDX24 DDX3X DDX55 DDX6 DKC1 DROSHA E2F1 E2F2 E2F3 E2F4 E2F5 E2F6 E2F7 E4F1 EBF1 EFTUD2 EGR1 EGR2 EGR3 EGR4 EHF EIF3D EIF4G2 ELF1 ELF3 ELF4 ELK1 ELK3 ELK4 EOMES EP300 ERG ESR1 ESRRA ETS1 ETS2 ETV1 ETV2 ETV3 ETV5 ETV6 EWSR1 FAM120A FASTKD4 FLI1 FMR1 FOS FOSL1 FOSL2 FOXA1 FOXA2 FOXF2 FOXI1 FOXM1 FOXO1 FOXO3 FOXO4 FOXP2 FXR1 FXR2 GABPA GABPB1 GABPB2 GATA1 GATA2 GATA3 GLI1 GLI2 GLI3 GLIS2 GLIS3 GMEB2 GRSF1 GRWD1 GTF2F1 HIC1 HIF1A HINFP HIVEP2 HLF HLTF HNF4A HNF4G HNRNPA1 HNRNPC HNRNPK HNRNPM HNRNPU HSF1 IGF2BP1 IGF2BP2 IGF2BP3 IKZF1 ILF3 INSM1 IRF1 IRF2 IRF3 IRF4 IRF5 IRF8 JUN JUNB JUND KHDRBS1 KHSRP KLF13 KLF15 KLF16 KLF4 KLF5 LARP4 LSM11 MAFB MAFK MAX MAZ MBD2 MEF2A MEF2C METAP2 MITF MLXIPL MTF1 MTPAP MXI1 MYBL1 MYBL2 MYC MZF1 NANOG NCBP2 NFAT5 NFATC1 NFIC NFIX NFKB1 NFKB2 NFYA NFYB NFYC NHLH1 NKRF NONO NR2C2 NR2F1 NR2F2 NR2F6 NR3C1 NR3C2 NRF1 PATZ1 PAX5 PAX6 PBX3 PCBP2 PLAG1 PLAGL1 POU2F2 POU3F1 PPARG PPIG PPIL4 PRDM1 PRPF8 PTBP1 PUM2 PURA QKI RARA RARG RBFOX2 RBM15 RBM22 REL RELA RELB REST RFX1 RFX2 RFX3 RFX5 RFXANK RORA RPS5 RREB1 RUNX2 RUNX3 RXRA RXRB RXRG SAFB2 SF3A3 SF3B4 SIX5 SLTM SMAD3 SMARCC1 SMNDC1 SND1 SOX10 SOX2 SOX8 SP1 SP2 SP3 SP4 SP8 SPDEF SPI1 SREBF1 SREBF2 SRF SRSF1 SRSF7 SRSF9 STAT1 STAT2 STAT3 STAT5A STAT5B TAF15 TAL1 TARDBP TBP TBX21 TCF12 TCF3 TCF4 TCF7L2 TEAD1 TEAD4 TFAP2A TFAP2B TFAP2C TFAP4 TFCP2 TFDP1 TFE3 TFEB TGIF1 THAP1 THRB TIA1 TNRC6A TRA2A U2AF1 U2AF2 UBTF UCHL5 UPF1 USF1 USF2 VDR WT1 XRCC6 XRN2 YBX1 YBX3 YY1 YY2 ZBTB14 ZBTB33 ZBTB4 ZBTB6 ZBTB7A ZBTB7B ZBTB7C ZEB1 ZFX ZNF143 ZNF148 ZNF263 ZNF281 ZNF384 ZNF423 ZNF524 ZNF589 ZNF622

Column: mmc12.xlsx-OV-Effector
Genes (122): AKAP8L ARNT2 ATF2 BACH1 BATF BHLHE40 BRCA1 BUD13 CEBPB CEBPD CPSF6 CREB1 CREB3 CREB5 CTCF DDX3X E2F1 E2F2 E2F3 E2F6 EBF1 EFTUD2 EGR1 EGR2 ELF1 ELK3 ELK4 EP300 ESRRA ETS1 ETV3 FAM120A FLI1 FOSL2 FOXA2 FOXM1 GABPB1 GATA3 GLI2 GMEB2 HIC1 HLTF HNRNPA1 HNRNPC HNRNPM HNRNPU IGF2BP1 IGF2BP2 ILF3 IRF1 IRF4 KHDRBS1 LARP4 LIN28B MAFK MAX MAZ MBD2 MTF1 MXI1 MYBL2 MYC NFATC1 NFIC NFKB1 NFYA NR2C2 NR2F2 NR3C1 NRF1 PBX3 PCBP2 POU2F2 PPARG PPIG PRPF8 PUM2 QKI RBFOX2 RBM15 REST RFX1 RUNX3 RXRA RXRG SAFB2 SIX5 SLTM SMARCC1 SP1 SP2 SP3 SP4 SPI1 SREBF1 SRF SRSF1 SRSF7 SRSF9 STAT1 STAT3 STAT5A TARDBP TBP TCF12 TCF3 TCF7L2 TFAP2C TFCP2 THAP1 TIA1 UBTF UCHL5 UPF1 USF1 XRN2 ZBTB7A ZEB1 ZNF143 ZNF384 ZNF423 ZNF622

Column: mmc12.xlsx-PRAD-Effector
Genes (370): AGGF1 AHR AKAP8L AR ARID3A ARID5B ARNT ARNT2 ATF1 ATF2 ATF3 ATF4 ATF6 ATF7 BACH1 BATF BCCIP BHLHE40 BHLHE41 BMAL1 BPTF BRCA1 BUD13 CEBPB CEBPD CEBPZ CENPB CLOCK CPSF6 CREB1 CREB3 CREB3L1 CREB5 CSTF2T CTCF CUX1 DDX24 DDX3X DDX55 DDX6 DKC1 DROSHA E2F1 E2F2 E2F3 E2F4 E2F5 E2F6 E2F7 E2F8 E4F1 EBF1 EFTUD2 EGR1 EGR2 EGR3 EHF EIF3D EIF4G2 ELF1 ELF2 ELF4 ELK1 ELK3 ELK4 EN2 ENO1 EOMES EP300 EPAS1 ERF ERG ESR1 ESRRA ESRRG ETS1 ETS2 ETV1 ETV2 ETV3 ETV4 ETV5 ETV6 EWSR1 FAM120A FASTKD4 FEV FLI1 FMR1 FOS FOSL1 FOSL2 FOXA1 FOXA2 FOXC1 FOXC2 FOXI1 FOXJ2 FOXJ3 FOXM1 FOXN1 FOXO1 FOXO3 FOXO4 FOXP2 FXR1 FXR2 GABPA GABPB1 GABPB2 GATA1 GATA2 GATA3 GCM1 GFI1 GLI1 GLI2 GLI3 GLIS1 GLIS2 GLIS3 GMEB2 GRHL1 GRSF1 GRWD1 GTF2A1 GTF2A2 GTF2F1 HES1 HESX1 HIC1 HIF1A HINFP HIVEP1 HIVEP2 HLF HLTF HNF4G HNRNPA1 HNRNPC HNRNPK HNRNPM HNRNPU HNRNPUL1 HOXA13 HOXB13 HOXD13 HSF1 IGF2BP2 IKZF1 ILF3 IRF1 IRF2 IRF3 IRF4 IRF5 IRF7 IRF8 JDP2 JUN JUNB JUND KHDRBS1 KHSRP KLF13 KLF16 KLF3 KLF4 KLF5 KLF8 LARP4 LSM11 MAFB MAFK MAX MAZ MBD2 MEF2A MEF2C MEIS2 METAP2 MITF MLXIPL MSX1 MTF1 MTPAP MXD3 MXI1 MYBL1 MYBL2 MYC MZF1 NCBP2 NFAT5 NFATC1 NFE2 NFE2L2 NFIC NFIX NFKB1 NFKB2 NFYA NFYB NFYC NHLH1 NKRF NOL12 NONO NR1H2 NR2C2 NR2F1 NR2F2 NR2F6 NR3C1 NR3C2 NRF1 OTX1 PATZ1 PAX5 PBX3 PCBP2 PLAG1 PLAGL1 POU2F2 PPARA PPARG PPIG PPIL4 PRDM1 PRDM4 PROX1 PRPF8 PTBP1 PUM2 PURA QKI RARA RARG RBFOX2 RBM15 RBM22 RBPJ REL RELB REST RFX1 RFX2 RFX3 RFX5 RFXANK RFXAP RO60 RORA RPS5 RREB1 RUNX2 RUNX3 RXRA RXRB RXRG SAFB2 SF3A3 SF3B4 SIX5 SLTM SMAD1 SMAD2 SMAD3 SMAD4 SMAD5 SMAD7 SMAD9 SMARCC1 SMARCC2 SMNDC1 SND1 SOX10 SOX15 SOX18 SOX2 SOX7 SOX8 SOX9 SP1 SP2 SP3 SP4 SP8 SPDEF SPI1 SREBF1 SREBF2 SRF SRSF1 SRSF7 SRSF9 STAT1 STAT2 STAT3 STAT5A STAT5B TAF15 TAL1 TARDBP TBP TBX1 TBX21 TCF12 TCF3 TCF4 TCF7 TCF7L1 TCF7L2 TEAD1 TEAD3 TEAD4 TFAP2A TFAP2C TFAP2E TFAP4 TFCP2 TFDP1 TFE3 TFEB TFEC THAP1 THRB TIA1 TNRC6A TP63 TRA2A U2AF1 U2AF2 UBTF UCHL5 UPF1 USF1 USF2 VDR WT1 XBP1 XRCC6 XRN2 YBX1 YBX3 YY1 YY2 ZBTB14 ZBTB18 ZBTB33 ZBTB4 ZBTB6 ZBTB7A ZBTB7B ZBTB7C ZEB1 ZFX ZKSCAN3 ZNF143 ZNF148 ZNF263 ZNF281 ZNF282 ZNF350 ZNF384 ZNF423 ZNF524 ZNF622 ZNF740 ZNF784

Column: mmc12.xlsx-SKCM-Effector
Genes (208): AGGF1 AKAP8L ATF1 ATF2 ATF3 ATF6 BACH1 BATF BCCIP BMAL1 BRCA1 CEBPB CEBPD CEBPZ CENPB CPSF6 CREB1 CREB3 CREB5 CSTF2T CTCF DDX3X DDX55 DDX6 E2F1 E2F2 E2F3 E2F4 E2F5 E2F6 E4F1 EBF1 EFTUD2 EGR1 EGR2 EIF4G2 ELF1 ELK1 ELK3 ELK4 EP300 ERG ESR1 ESRRA ETS1 ETV1 ETV3 ETV6 FAM120A FLI1 FMR1 FOSL1 FOSL2 FOXM1 FOXP2 FXR1 FXR2 GABPA GABPB1 GABPB2 GATA3 GLI2 GLIS3 GMEB2 GRWD1 GTF2F1 HESX1 HIC1 HIF1A HLTF HNF4G HNRNPA1 HNRNPC HNRNPK HNRNPM HNRNPU HSF1 IGF2BP1 IGF2BP2 IKZF1 ILF3 IRF1 IRF3 IRF4 IRF5 IRF8 JUND KHDRBS1 KHSRP KLF16 LARP4 LSM11 MAFB MAFK MAX MAZ MBD2 MEF2A MEF2C METAP2 MTF1 MTPAP MXI1 MYBL1 MYBL2 MYC NCBP2 NFIC NFKB1 NFYA NFYB NFYC NKRF NR2C2 NR2F2 NR2F6 NR3C1 NRF1 PATZ1 PAX5 PAX6 PBX3 PLAG1 PLAGL1 POU2F2 PPIG PPIL4 PRDM1 PRPF8 PTBP1 PUM2 PURA QKI RBFOX2 RBM15 REL RELA REST RFX1 RFX3 RFX5 RFXANK RO60 RORA RUNX2 RUNX3 RXRA SAFB2 SF3B4 SIX5 SLTM SMAD4 SMARCC1 SMNDC1 SND1 SOX10 SP1 SP2 SP3 SP4 SPI1 SREBF1 SRF SRSF1 SRSF7 STAT1 STAT3 STAT5A TAL1 TARDBP TBP TCF12 TCF3 TCF4 TCF7L2 TEAD1 TEAD4 TFAP2A TFAP2B TFAP2C TFAP4 TFE3 THAP1 TIA1 TRA2A U2AF1 U2AF2 UBTF UCHL5 UPF1 USF1 USF2 XRN2 YY1 YY2 ZBTB14 ZBTB33 ZBTB6 ZBTB7A ZBTB7B ZEB1 ZFX ZNF143 ZNF148 ZNF281 ZNF524 ZNF622 ZRANB2

Column: mmc12.xlsx-THCA-Effector
Genes (396): AGGF1 AHR AKAP8L ALX3 AR ARID3A ARID5B ARNT ARNT2 ATF1 ATF2 ATF3 ATF4 ATF6 ATF7 BACH1 BATF BCCIP BHLHE40 BHLHE41 BMAL1 BMAL2 BPTF BRCA1 BUD13 CEBPB CEBPD CEBPZ CENPB CLOCK CPSF6 CREB1 CREB3 CREB3L1 CREB5 CREM CSTF2T CTCF CUX1 DDX24 DDX3X DDX55 DDX6 DKC1 DROSHA E2F1 E2F2 E2F3 E2F4 E2F5 E2F6 E2F7 E2F8 E4F1 EBF1 EFTUD2 EGR1 EGR2 EGR3 EGR4 EHF EIF3D EIF4G2 ELF1 ELF2 ELF3 ELF4 ELF5 ELK1 ELK3 ELK4 EN1 ENO1 EOMES EP300 EPAS1 ERF ERG ESR1 ESRRA ESRRG ETS1 ETS2 ETV1 ETV2 ETV3 ETV4 ETV5 ETV6 ETV7 EWSR1 FAM120A FASTKD2 FASTKD4 FLI1 FMR1 FOS FOSL1 FOSL2 FOXA1 FOXA2 FOXC2 FOXJ2 FOXJ3 FOXM1 FOXN1 FOXO1 FOXO3 FOXO4 FOXP2 FXR1 FXR2 GABPA GABPB1 GABPB2 GATA1 GATA2 GATA3 GFI1 GLI1 GLI2 GLI3 GLIS1 GLIS2 GLIS3 GMEB2 GRHL1 GRSF1 GRWD1 GTF2A1 GTF2F1 GZF1 HES1 HESX1 HEY2 HIC1 HIF1A HINFP HIVEP1 HIVEP2 HLF HLTF HNRNPA1 HNRNPC HNRNPK HNRNPM HNRNPU HNRNPUL1 HSF1 HSF2 ID4 IGF2BP1 IGF2BP2 IGF2BP3 IKZF1 ILF3 INSM1 IRF1 IRF2 IRF3 IRF4 IRF5 IRF7 IRF8 IRF9 JUN JUNB JUND KHDRBS1 KHSRP KLF13 KLF15 KLF16 KLF3 KLF4 KLF5 KLF8 LARP4 LBX2 LSM11 MAFB MAFF MAFK MAX MAZ MBD2 MEF2A MEF2C METAP2 MITF MLX MLXIPL MNT MSX1 MTF1 MTPAP MXD3 MXI1 MYB MYBL1 MYBL2 MYC MZF1 NANOG NCBP2 NFAT5 NFATC1 NFATC3 NFE2 NFE2L2 NFIA NFIC NFIX NFKB1 NFKB2 NFYA NFYB NFYC NHLH1 NKRF NOL12 NONO NR1H2 NR2C2 NR2F1 NR2F2 NR2F6 NR3C1 NR3C2 NRF1 PATZ1 PAX1 PAX5 PAX6 PAX8 PBX3 PCBP2 PLAG1 PLAGL1 POU2F2 POU2F3 POU3F1 PPARA PPARG PPIG PPIL4 PRDM1 PRDM4 PROX1 PRPF8 PTBP1 PUM2 PURA QKI RARA RARG RBFOX2 RBM15 RBM22 RBPJ REL RELA RELB REST RFX1 RFX2 RFX3 RFX4 RFX5 RFXANK RFXAP RO60 RORA RPS5 RREB1 RUNX1 RUNX2 RUNX3 RXRA RXRB RXRG SAFB2 SF3A3 SF3B4 SIX5 SLTM SMAD1 SMAD2 SMAD3 SMAD4 SMAD5 SMAD6 SMAD7 SMAD9 SMARCC1 SMARCC2 SMNDC1 SND1 SOX18 SOX4 SOX8 SOX9 SP1 SP2 SP3 SP4 SPDEF SPI1 SPIB SREBF1 SREBF2 SRF SRSF1 SRSF7 SRSF9 STAT1 STAT2 STAT3 STAT5A STAT5B STAT6 TAF15 TAL1 TARDBP TBP TBX1 TBX2 TBX21 TBXT TCF12 TCF3 TCF4 TCF7 TCF7L1 TCF7L2 TEAD1 TEAD3 TEAD4 TFAP2A TFAP2C TFAP2E TFAP4 TFCP2 TFDP1 TFE3 TFEB TFEC TGIF1 THAP1 THRA THRB TIA1 TNRC6A TP53 TP63 TRA2A TWIST1 U2AF1 U2AF2 UBTF UCHL5 UPF1 USF1 USF2 VDR VENTX WT1 XBP1 XRCC6 XRN2 YBX1 YBX3 YY1 YY2 ZBTB14 ZBTB33 ZBTB4 ZBTB6 ZBTB7A ZBTB7B ZBTB7C ZEB1 ZFX ZKSCAN3 ZNF143 ZNF148 ZNF263 ZNF281 ZNF350 ZNF384 ZNF423 ZNF524 ZNF589 ZNF622 ZNF740 ZRANB2

Column: mmc12.xlsx-UCEC-Effector
Genes (251): AGGF1 AKAP8L ARID3A ARNT ATF1 ATF2 ATF3 ATF4 ATF6 BACH1 BATF BCCIP BHLHE40 BMAL1 BRCA1 BUD13 CEBPB CEBPD CEBPZ CENPB CPSF6 CREB1 CREB3 CREB3L1 CREB5 CSTF2T CTCF DDX24 DDX3X DDX55 DDX6 DKC1 DROSHA E2F1 E2F2 E2F3 E2F4 E2F5 E2F6 E2F7 E4F1 EBF1 EFTUD2 EGR1 EGR2 EHF EIF3D EIF4G2 ELF1 ELF4 ELK1 ELK3 ELK4 EP300 ERF ERG ESR1 ESRRA ETS1 ETV1 ETV2 ETV3 ETV6 FAM120A FASTKD4 FLI1 FMR1 FOSL2 FOXA1 FOXA2 FOXM1 FOXO3 FXR1 FXR2 GABPA GABPB1 GATA3 GLIS2 GLIS3 GMEB2 GRSF1 GRWD1 GTF2F1 HESX1 HIC1 HIF1A HINFP HLTF HNF4A HNF4G HNRNPA1 HNRNPC HNRNPK HNRNPM HNRNPU HSF1 IGF2BP1 IGF2BP2 IGF2BP3 ILF3 IRF3 IRF7 JUND KHDRBS1 KHSRP KLF13 KLF16 KLF4 KLF5 LARP4 LIN28B LSM11 MAFK MAX MAZ MBD2 MEF2A METAP2 MLXIPL MTF1 MTPAP MXI1 MYBL1 MYBL2 MYC MZF1 NANOG NCBP2 NFATC1 NFIC NFKB1 NFKB2 NFYA NFYB NFYC NHLH1 NKRF NONO NR1H2 NR2C2 NR2F1 NR2F2 NR2F6 NR3C1 NRF1 PATZ1 PAX5 PBX3 PCBP2 PLAG1 POU2F2 PPIG PPIL4 PRPF8 PUM2 QKI RARA RARG RBFOX2 RBM15 RBM22 REL REST RFX1 RFX2 RFX3 RFX5 RFXANK RFXAP RO60 RORA RREB1 RUNX2 RUNX3 RXRA RXRB SAFB2 SF3A3 SF3B4 SIX5 SLTM SMAD1 SMAD2 SMAD4 SMAD5 SMARCC1 SMNDC1 SND1 SOX8 SP1 SP2 SP3 SP4 SPI1 SREBF1 SREBF2 SRF SRSF1 SRSF7 SRSF9 STAT1 STAT3 STAT5A TAF15 TAL1 TARDBP TBP TCF12 TCF3 TCF4 TCF7L2 TEAD1 TEAD4 TFAP2B TFAP2C TFAP4 TFCP2 TFDP1 TFE3 TFEB THAP1 TIA1 TRA2A U2AF1 U2AF2 UBTF UCHL5 UPF1 USF1 USF2 WT1 XBP1 XRN2 YBX3 YY1 YY2 ZBTB14 ZBTB33 ZBTB6 ZBTB7A ZBTB7B ZEB1 ZFX ZNF143 ZNF148 ZNF263 ZNF281 ZNF384 ZNF524 ZNF622 ZRANB2
